Gene lists read by software from the paper's tables and supplementary files (Rummagene). Names were converted to human gene symbols, whatever the organism studied; row order is not kept.

Genes (26): PSMG4, DAGLA, UBE2N, GPM6A, MGMT, IL20RB, ABR, MMP2, BLK, CYTH1, MAP3K6, ATG5, ADAM22, XRCC6, ARRB1, SLC22A16, PRR5L, CYBC1, CHTOP, PCDH18, MICAL2, RAPGEF5, ELMO1, MEIOB, SPECC1, CLIC5
Column: 13148_2025_1866_MOESM2_ESM.xlsx-Table_S4-Unnamed_3

Genes (90): MAD1L1, WDR88, MATR3, HDLBP, CACNA1E, ZFP62, NIT2, EIPR1, MUC4, RSPH4A, EPB41L3, MAP7D1, ALDH3A2, RNF152, VIPR1, BRD2, GEN1, ADD1, ANKLE2, CLN8, SH3PXD2B, PALM, ETHE1, ZNF493, KLHDC4, CDK2AP2, MTX2, FLNC, ANO2, TBL3, SLC29A3, NEDD9, CARD11, DRAM1, MEGF10, KCNH2, AP2A1, GGACT, TTN, SMOC2, COIL, SLC6A9, NXN, CTNS, ADCY6, ABLIM2, LRRC37B, ELF5, AP3B2, DYNLL1, MAEA, IFT140, B9D2, SNX8, RNF31, MYH11, ITGB5, ACADM, STX7, RABGAP1, FHOD1, KCNQ1, ADRA2C, RPP25, GNAO1, PTPRN2, DGKI, GABBR1, SLC28A2, DDX23, SV2B, BRSK2, ACAA1, PDK2, RP1L1, MCUB, ZNF665, PCSK6, NEBL, NAPG, PRKAR1B, ZFAND3, NELFE, CSPG4, BTC, SRPK2, PRKCZ, PRMT7, FBRSL1, SPINK1
Column: 13148_2025_1866_MOESM2_ESM.xlsx-Table_S5-Unnamed_3

Paper: PMC12008906
